Paper: PMC6257964 (part 1 of 2)
Source: Rummagene, which extracts columns of genes from supplementary tables. Genes are given as human symbols even where the study used another organism, and not in the table's order.

Column: 13046_2018_953_MOESM1_ESM.xlsx-Table_S5-Table_S5_Differerentially_expressed_genes_in_NPC_versus_control_NNPC
Caption: associated with NPC pathogenesis. The clinical data of NPC cases are showed in Table **1**  Table S1. miRNAs differentialy expressed in NPC versus control. Table S2. The top 20 most significantly up-regulated microRNAs in NPC. Table S3. Module assignment for microRNAs. Table S4. Enrichement of differentially expressed microRNAs in the coexpressed microRNA module. Table S5. Differerentially expressed genes in NPC versus control (NNPC). Table S6. Gene ontology and pathways enriched in the up- and down-regulated genes. The functional annotation gene sets were from the MSigDB database. FE, fold enrichment. Pvalue, P value was computed from Fisher’s exact test. P.adj, adjusted P value computed with Benjamini-Hochberg’s false discovery rate approach. Table S7. Enrichement of the differentially expressed gene signature in the microRNA-correlated gene signatures. (XLSX 732 kb)
Genes (2260): AACS ABCB1 ABCB4 ABCB9 ABCC3 ABCD2 ABHD13 ABHD14B ABHD15 ABHD6 ABI1 ABI3 ABI3BP ABLIM1 ABLIM2 ABLIM3 ABTB1 ABTB2 ABTB3 ACADM ACAP1 ACBD4 ACBD6 ACER1 ACKR1 ACP4 ACRV1 ACSBG2 ACSL5 ACSL6 ACSM1 ACTN4 ACTR3 ACY3 ADAM22 ADAM29 ADAM9 ADAMTS12 ADAMTS13 ADAMTS18 ADAMTSL1 ADARB1 ADARB2 ADCY7 ADD2 ADGRA3 ADGRE1 ADGRF5 ADGRG1 ADGRG5 ADGRL1 ADH1B ADHFE1 ADI1 ADM5 ADNP2 ADPRM ADRA2A ADRA2C AFAP1 AFF3 AFMID AGAP1 AGAP2 AGAP3 AGPAT3 AGRN AGRP AHCY AICDA AIM2 AIMP2 AK3 AKAP11 AKAP13 AKNA AKT1S1 ALDH18A1 ALDH1B1 ALDOC ALG13 ALKBH8 ALPL AMER1 AMFR AMH AMIGO1 AMN1 AMY2B ANAPC16 ANAPC7 ANGPTL1 ANGPTL6 ANK2 ANKEF1 ANKHD1 ANKRD12 ANKRD13A ANKRD13B ANKRD44 ANKRD49 ANKRD50 ANKRD55 ANKS1A ANLN ANO1 ANO5 ANO8 ANTXR2 ANXA11 ANXA2R ANXA4 ANXA6 AOAH AP1S2 AP2A1 AP4B1 AP4S1 APBB1 APBB1IP APLN APOBEC2 APOBEC3B APP ARAP2 ARB2A ARF3 ARF4 ARHGAP15 ARHGAP17 ARHGAP25 ARHGAP27 ARHGAP30 ARHGAP35 ARHGAP4 ARHGAP45 ARHGAP8 ARHGAP9 ARHGDIB ARHGEF1 ARHGEF11 ARHGEF12 ARHGEF18 ARHGEF6 ARID4A ARID5A ARK2C ARL11 ARL13A ARMC5 ARMH1 ARMH2 ARPC3 ARRDC5 ASB2 ASB9 ASPHD2 ASPM ASPN ATAD2 ATAD2B ATAT1 ATG12 ATG16L1 ATG2B ATL2 ATM ATN1 ATOSA ATP1B1 ATP2A2 ATP2A3 ATP2C1 ATP5F1B ATP8A1 ATP8B2 ATRN ATXN10 ATXN3 ATXN7 AUNIP AVPR2 B3GALT4 B4GALNT3 B4GALNT4 B4GALT2 BACH2 BANK1 BASP1 BBC3 BBIP1 BCAR1 BCAS4 BCAT2 BCL11B BCL2L11 BDKRB2 BEND3 BEND4 BEND5 BEX3 BICRAL BIN2 BIRC5 BLK BLNK BMAL1 BMP1 BMPER BMPR1A BMPR2 BORCS6 BPIFB1 BRCA1 BRD10 BRIP1 BSCL2 BSG BTAF1 BTBD3 BTG2 BTG3 BTK BTLA BTN1A1 BTNL2 BTNL9 BZW2 C11orf21 C11orf65 C11orf71 C12orf42 C12orf60 C16orf54 C16orf95 C19orf44 C1GALT1 C1orf115 C1orf162 C1orf53 C2CD2 C4orf46 C5orf63 C6orf141 C7 CA5B CA6 CABYR CACHD1 CACNA1I CACNA2D1 CACNA2D2 CAD CADM3 CALCB CALHM1 CALR CALU CAMK4 CAMKK1 CAMKK2 CAMSAP2 CAMSAP3 CANT1 CANX CAP1 CAPN3 CAPRIN1 CARD11 CARD8 CARF CARMIL2 CARNS1 CASKIN2 CASP4 CASS4 CAV1 CBFA2T3 CBL CBLN1 CBS CBX2 CBX8 CC2D1A CCDC12 CCDC124 CCDC138 CCDC14 CCDC141 CCDC150 CCDC175 CCDC34 CCDC57 CCDC69 CCDC88B CCDC88C CCL11 CCL21 CCM2 CCN1 CCN3 CCNB2 CCND1 CCND3 CCNDBP1 CCNF CCNJL CCR4 CCR6 CCR7 CCSER1 CCSER2 CCT6A CD180 CD19 CD1C CD1D CD22 CD226 CD27 CD276 CD28 CD36 CD37 CD3D CD3E CD40LG CD48 CD5 CD52 CD53 CD5L CD6 CD69 CD72 CD79A CD79B CD84 CD96 CDC14A CDC25C CDC40 CDC42BPA CDC42SE2 CDC45 CDC6 CDCA2 CDCA5 CDCA7 CDH1 CDH24 CDIN1 CDK1 CDK16 CDK18 CDK2AP1 CDK4 CDK5R1 CDK9 CDKL1 CDKN2D CDO1 CDON CDT1 CEACAM21 CEBPG CEL CELF2 CELSR2 CEMIP2 CENPF CENPH CENPI CENPN CENPO CENPS CENPU CENPW CEP135 CEP250 CEP55 CEP76 CEP85L CEP89 CEPT1 CERKL CETP CFP CGB7 CH25H CHAF1A CHAF1B CHD3 CHD7 CHI3L2 CHMP7 CHRNA2 CHST8 CHTF18 CHURC1 CIB2 CILK1 CIP2A CIT CKAP2 CKAP4 CKAP5 CLASP1 CLCN2 CLDN1 CLEC17A CLEC2D CLK1 CLNK CLPTM1 CLSTN1 CLSTN2 CMBL CMTM7 CNKSR1 CNKSR2 CNOT12 CNOT6L CNPPD1 CNPY3 CNR2 CNTNAP2 CNTRL COCH COL11A2 COL15A1 COL18A1 COL1A1 COL27A1 COL4A1 COL4A2 COL4A5 COL5A1 COL6A1 COL7A1 COL8A1 COMMD10 CORO1A COTL1 CPAP CPED1 CPNE5 CPS1 CPT1C CR1 CR2 CRACR2A CRBN CREBRF CRIM1 CRIP3 CRLF3 CRLS1 CRTC3 CRYBB3 CS CSE1L CSK CSNK1E CSRP1 CTBP2 CTC1 CTDSP1 CTDSPL CTNND1 CTNS CTTN CTTNBP2NL CUBN CUEDC1 CUL7 CUTC CWF19L2 CX3CR1 CXADR CXCL3 CXCR4 CXCR5 CYB561A3 CYB561D1 CYB561D2 CYB5R4 CYBA CYBC1 CYFIP2 CYLD CYP2U1 CYP4A22 CYRIA CYSLTR1 CYTH1 CYTH2 CYTH4 CYTIP DAG1 DAPP1 DAXX DAZAP2 DBNL DCAKD DCBLD2 DCLRE1C DCP2 DCTD DDR1 DDX11 DDX17 DECR2 DEF6 DEF8 DENND1C DENND2B DENND2D DENND5B DGAT2 DGCR6 DGKA DGKD DGKG DHRS12 DHX33 DHX34 DIAPH3 DISP2 DKK3 DLG3 DLL1 DMPK DMTF1 DMWD DMXL1 DNAAF5 DNAH1 DNAH8 DNAJC4 DNASE1L3 DNMT3A DNMT3B DOCK1 DOCK10 DOCK11 DOCK2 DOCK3 DOCK4 DOCK7 DOCK8 DOK1 DOK3 DOK6 DPEP2 DPY19L4 DRAM2 DSCC1 DSG2 DSP DTL DTNBP1 DTX1 DTX2 DTYMK DUSP22 DVL3 DYNLL1 DYNLT2B DYRK1B DYRK2 E2F1 E2F3 E2F6 E2F7 EAF2 EARS2 EBF1 ECI2 ECM2 ECT2 EDEM1 EDNRB EEF2K EEIG1 EFCAB8 EFNB1 EFNB2 EGFL6 EGFR EHBP1 EHD3 EHHADH EHMT2 EIF4EBP1 EIF4G1 ELL3 ELMO1 ELOVL5 EMB EME1 EML4 ENAH ENAM ENDOD1 ENDOV ENTHD1 ENTPD1 ENTREP3 EPB41 EPB42 EPC1 EPHB4 EPS15 ERBIN ERCC5 ERF ERI2 ERLIN1 ERP27 ERP29 ERRFI1 ESCO2 ESM1 ESPL1 ESR1 ESYT1 ETS1 ETV1 EVA1A EVI2A EVL EXO1 EYA2 EYS EZH2 F11R FAM107A FAM107B FAM114A2 FAM117B FAM13B FAM153A FAM171A1 FAM177B FAM222A FAM234A FAM53A FAM78A FANCC FANCI FANCL FAT1 FAT2 FBF1 FBLN7 FBXL19 FBXO33 FBXO40 FBXW10 FCAMR FCER2 FCGR2B FCHSD1 FCHSD2 FCMR FCN1 FCRL1 FCRL2 FCRL3 FCRL4 FCRL5 FCRL6 FCRLA FDXR FERMT1 FERMT3 FES FGD2 FGD3 FGF7 FGF9 FGFR3 FGR FHIP1A FIG4 FJX1 FKBP9 FLI1 FLT1 FLT3 FLT3LG FMNL1 FMNL2 FN1 FNBP1 FNBP1L FNDC3B FNDC9 FOLR2 FOSL2 FOXC1 FOXK1 FOXK2 FOXM1 FOXN3 FOXP1 FOXP4 FOXRED2 FRAS1 FRAT1 FREM3 FRK FRYL FSTL3 FUT1 FUT7 FUT8 FXYD5 FXYD7 FYN FYRD1 FZD6 FZD8 GAB3 GADD45A GALNT11 GALNT18 GANAB GAPDH GAPT GARRE1 GAS2 GAS2L1 GBGT1 GCAT GDAP1L1 GDF7 GDPD3 GFRA1 GFRA2 GHDC GIMAP1 GIMAP2 GIMAP4 GIMAP5 GIMAP6 GIMAP7 GIMAP8 GINS1 GINS3 GINS4 GIPC1 GIT2 GJA4 GJB3 GJB4 GJB5 GLB1L3 GLCE GLDC GLI1 GLI3 GLIPR1 GLIS2 GLRA3 GLYATL1 GLYATL1B GLYCTK GMFG GMIP GMNN GMPS GNA11 GNA13 GNAI1 GNAZ GNB5 GNG2 GNG7 GNPDA1 GOLGB1 GOLIM4 GOLM1 GOT1 GOT2 GPA33 GPC1 GPC4 GPCPD1 GPI GPR107 GPR137 GPR146 GPR161 GPR174 GPR18 GPR183 GPR22 GPR39 GPR65 GPR68 GPRASP1 GPRIN1 GPRIN3 GPSM2 GPSM3 GPX8 GRAP GRAP2 GRAPL GRB10 GRB2 GRB7 GREM1 GRIA4 GRIK3 GRK2 GRK3 GRK5 GRK6 GRTP1 GSS GSTA4 GTF2IRD1 GTF3C1 GTF3C3 GTF3C4 GTSF1 GYPC GYPE GZMM H4C16 HACD3 HADH HAL HASPIN HCLS1 HCN3 HCST HDAC2 HDGF HDGFL3 HDLBP HEATR5B HECA HELQ HENMT1 HERC1 HERC3 HERC4 HHEX HIP1R HIVEP2 HJURP HLA-DMB HLA-DOB HLA-E HMG20B HOMER3 HOOK2 HPCAL4 HPS3 HR HROB HS3ST3B1 HS6ST1 HSBP1 HSD17B11 HSF2BP HSF5 HSPA1B HSPD1 HSPG2 HSPH1 HTR3A HVCN1 ICAM3 ICAM5 ICMT ID3 IDH1 IDNK IER3IP1 IER5L IFFO1 IFI30 IFNLR1 IGF1R IGFBP2 IGFLR1 IGIP IGSF3 IKZF1 IKZF3 IL10RA IL12A IL12RB1 IL16 IL17RA IL21 IL22 IL23R IL24 IL26 IMPACT IMPDH1 IMPG1 IMPG2 INPP4B INPP5B INPP5D INPP5F INPP5J INSYN2A INSYN2B INTS4 IQCE IQGAP3 IRAG2 IRAK4 IRF4 IRF6 IRF8 IRGQ IRX5 ISCA2 ISX ITGA1 ITGA4 ITGAE ITGAL ITGAV ITGB2 ITGB4 ITGB7 ITIH3 ITK ITPKC ITPR1 ITPR2 ITPRIPL1 ITSN1 ITSN2 IZUMO1 JAG1 JAG2 JAK1 JAML JAZF1 JMJD1C JPT2 JUN JUP KAT2B KAZN KBTBD3 KBTBD8 KCNA3 KCNAB2 KCNG1 KCNH8 KCNIP3 KCNK12 KCNK6 KCNN4 KCNQ3 KCNQ5 KCNS1 KCP KCTD1 KCTD3 KCTD7 KDELR1 KDELR2 KDM4C KDM5B KDM7A KEAP1 KHDRBS2 KHDRBS3 KHSRP KIAA0040 KIAA1217 KIAA1549 KIAA1549L KIAA1671 KIAA1958 KIF13A KIF14 KIF18A KIF18B KIF21B KIF23 KIF4A KIT KITLG KLF12 KLF2 KLHDC1 KLHL14 KLHL28 KLHL29 KLHL3 KLHL33 KLHL36 KLHL6 KLRB1 KLRF1 KLRG1 KLRG2 KMO KMT2E KMT5C KNOP1 KPNA5 KREMEN1 KREMEN2 KRT17 KSR2 L3MBTL3 L3MBTL4 LACC1 LAMA5 LAMB1 LAMC1 LAMC2 LAPTM5 LARP1B LARP6 LAT2 LAX1 LBH LCK LCN10 LCN12 LCNL1 LCP1 LDLR LDLRAD3 LEPROTL1 LFNG LGALS4 LGR4 LILRA4 LIMD1 LIMD2 LINGO3 LINS1 LIX1 LMAN1 LMNA LMNB2 LMO2 LNPEP LOC124900467 LOC124903372 LOC124906010 LPAR5 LPCAT1 LPIN3 LPXN LRCH3 LRFN3 LRFN4 LRIG3 LRP2BP LRP4 LRP6 LRRC1 LRRC18 LRRC36 LRRC49 LRRC75A LRRC8C LRRK2 LRRN2 LSP1 LTA LTB LTBP2 LTBP4 LTBR LTF LTK LY86 LY9 LYL1 LZTS1 M1AP MAB21L2 MACROD2 MAD2L1 MAGI1 MAL MAL2 MAMDC4 MAN1C1 MAN2A1 MANEAL MAP1LC3C MAP3K1 MAP3K3 MAP3K5 MAP3K8 MAP4K1 MAP4K2 MAP4K4 MAPK14 MAPK8IP2 MAPRE2 MARCHF1 MARCHF8 MARF1 MARK1 MARVELD1 MARVELD3 MAST2 MAST3 MAT2A MATCAP1 MAZ MBD4 MBNL1 MBNL3 MBOAT4 MBP MCAM MCAT MCM3 MCM4 MCM7 MCM8 MCOLN2 MCUB MDK MDM4 MECOM MEDAG MEF2A MEF2C MEGF8 MELK MEOX2 METTL1 MEX3A MEX3D MFNG MGAT4A MGAT5 MGST2 MICAL2 MICALL2 MIER2 MIMS2 MINDY3 MIOS MIPOL1 MISFA MIX23 MKI67 MKRN1 MLANA MLF2 MLYCD MMP14 MMP17 MMRN1 MN1 MOAP1 MORC3 MORC4 MORF4L2 MORN4 MPEG1 MPHOSPH8 MPP3 MPST MPZL1 MRFAP1 MRPL12 MRPL4 MRPL42 MRPS35 MS4A1 MSANTD3 MSH6 MSL3 MSRA MTBP MTCH2 MTCL1 MTCL2 MTM1 MTMR11 MTMR14 MTO1 MTPN MTSS2 MUC5B MUSK MYBL1 MYCBP2 MYO10 MYO1G MYO3A MYO5A MYO6 MYO9A MYOT MYRIP N4BP2L1 N4BP2L2 NACC1 NANP NAP1L2 NAV1 NCAPG NCCRP1 NCF1 NCKAP1 NCKAP1L NCKAP5 NCLN NCR3 NCR3LG1 NCS1 NDFIP2 NDRG4 NDST1 NECTIN1 NEDD1 NEIL1 NEK2 NET1 NEURL1B NF1 NFATC1 NFATC3 NFE2L1 NFIC NFIL3 NFXL1 NGLY1 NHS NHSL1 NHSL3 NIBAN3 NID1 NIN NIT2 NKPD1 NLGN3 NLN NLRC3 NLRP1 NLRP11 NLRP4 NLRP6 NME1 NME2 NOG NOMO1 NPAT NPIPB11 NPIPB8 NPRL2 NPTX1 NR2F6 NR3C1 NR6A1 NRARP NREP NRL NRROS NSD2 NSMCE3 NT5E NT5M NTM NTN3 NTRK3 NUAK1 NUCKS1 NUDT15 NUDT19 NUDT22 NUGGC NUP62 NUP62CL NXN NXPE3 OAF OBSL1 OCRL ODR4 OFD1 OGG1 OLA1 OLFM1 OPRL1 OR10AD1 OR2A1 OR2A42 OR51E1 ORAI2 ORC6 ORM2 OSBPL10 OSBPL1A OSBPL8 OSGEP OSTN OTOGL OTUD1 OXNAD1 P2RX5 P2RY10 P2RY14 P2RY8 PACRGL PACSIN3 PADI4 PAG1 PAICS PAIP1 PAK4 PALB2 PALLD PAN3 PAQR4 PAQR6 PARD3 PARD3B PARD6G PARM1 PARP11 PARP15 PARP8 PARPBP PARVG PATE3 PATE4 PATL2 PAWR PAX5 PAX9 PAXBP1 PBK PBX1 PCBP3 PCDH15 PCDH17 PCDH9 PCDHAC1 PCDHB9 PCED1B PCF11 PCGF5 PCOLCE2 PCSK6 PCSK7 PDCD5 PDE1B PDE9A PDGFA PDK3 PDLIM2 PDXK PERP PEX16 PEX2 PGGHG PGGT1B PGPEP1 PGRMC1 PGRMC2 PHACTR1 PHC2 PHC3 PHEX PHF1 PHF3 PHKA1 PHLDA3 PHLDB1 PHYKPL PICK1 PIGQ PIK3AP1 PIK3C2B PIK3CB PIK3CD PIK3CG PIK3IP1 PIK3R1 PIK3R3 PIK3R5 PIM3 PIMREG PIP4K2A PIP4P1 PIP4P2 PITPNB PJA2 PKD2L2 PKHD1L1 PKIG PKMYT1 PKN1 PKP1 PKP4 PLA2G2D PLA2G3 PLAGL2 PLAU PLCB2 PLCB3 PLCD1 PLCG2 PLCL2 PLCXD2 PLD1 PLD4 PLEKHA2 PLEKHF1 PLEKHF2 PLEKHG5 PLEKHH3 PLEKHO1 PLIN2 PLIN4 PLK4 PLN PLOD1 PLP2 PLVAP PLXNA1 PLXNB2 PMEL PNMA3 PNOC PNPLA7 PNPLA8 PODXL POFUT1 POFUT3 POGLUT2 POGLUT3 POLD2 POLD4 POLE POLM POLQ POLR1A POLR2H POLR3B POMC POMK POMT1 POMZP3 POTEM POU2AF1 POU2F2 POU5F2 PPFIA4 PPIF PPM1M PPME1 PPP1R16B PPP1R26 PPP2R5A PPP2R5C PPP3CA PPP3CC PPT2 PRC1 PRDM8 PRDX6 PRELID2 PREX1 PRICKLE3 PRKACB PRKAR1B PRKCA PRKCB PRKCE PRKCI PRKCQ PRKCSH PRKD2 PRKD3 PRKDC PRNP PRODH PROSER3 PROX2 PRPF18 PRR12 PRR5L PRRC2A PRRG2 PSAT1 PSD4 PSMB5 PSMC3 PSMC3IP PSMD14 PSMD2 PSPH PSRC1 PTCHD1 PTGDS PTGFRN PTK2B PTK7 PTMS PTP4A2 PTPN1 PTPN12 PTPN22 PTPN6 PTPN7 PTPRC PTPRCAP PTPRF PTPRG PTPRK PTPRN2 PTPRO PTPRS PUS7 PVR PXK PXMP2 PYGM PYHIN1 PYROXD1 PZP QDPR QSER1 RAB13 RAB24 RAB27A RAB30 RAB33A RAB37 RAB39B RAB3C RAB40C RAB8B RABEP1 RABEP2 RAC1 RAC2 RACGAP1 RAD51AP1 RAD54B RAD54L RADX RAI14 RALBP1 RALGPS2 RAMP3 RAP1A RAP2C RAPGEF1 RAPGEF5 RAPGEF6 RASA2 RASA3 RASAL3 RASGRF1 RASGRP1 RASGRP2 RASGRP3 RASSF1 RASSF3 RASSF8 RBBP8 RBBP9 RBFOX2 RBL2 RBM38 RBM44 RBMS2 RCAN3 RCC2 RCN1 RCN2 RCSD1 RECQL4 RELCH RELL2 REPIN1 RESF1 REXO5 RFC5 RGPD8 RGS12 RGS13 RGS14 RGS19 RGS4 RHBDD2 RHBDD3 RHBDF2 RHBDL1 RHEB RHOH RICTOR RIDA RILPL1 RIMS1 RIN1 RIN2 RINL RIPK3 RIPK4 RIPOR1 RIPOR2 RMC1 RNASE6 RNASEH2A RNASEH2B RNASET2 RNF125 RNF166 RNF207 RNF43 RNPC3 ROBO1 ROCK1 RPL13 RPL7L1 RPS29 RPS6KA1 RPS6KA3 RRP1 RSBN1 RSPO1 RTL6 RTN4RL1 RUBCN RUBCNL RXRA S100P S100Z S1PR1 S1PR4 S1PR5 SAC3D1 SACK1B SACK1D SACK1G SACK1H SAMD1 SAMD12 SAMD4B SARAF SARS2 SASH3 SCAF1 SCAF11 SCAPER SCARA5 SCD5 SCHIP1 SCIMP SCLY SCML2 SCML4 SCN3A SCRIB SCRN1 SCUBE1 SDC2 SDK1 SDS SEC24D SECISBP2 SECISBP2L SEL1L3 SELL SEMA3F SEMA3G SEMA4C SEMA4D SEMA7A SENP7 SEPHS1 SEPTIN1 SEPTIN10 SEPTIN6 SEPTIN7 SEPTIN9 SERGEF SERINC5 SERPINA5 SERPINA9 SERPINB6 SERPINB7 SERPINH1 SETBP1 SETDB2 SETX SFI1 SFMBT1 SGIP1 SGPP1 SGPP2 SGTB SH2B2 SH2D1A SH2D3C SH2D4A SH3BP4 SH3KBP1 SH3RF2 SHANK3 SHISA8 SHISAL2A SHLD1 SHOC2 SHROOM2 SHROOM3 SHTN1 SIDT1 SIDT2 SIGIRR SIGLEC6 SIK1 SIK3 SIL1 SIPA1 SIT1 SIX5 SKAP1 SKP2 SLA SLAIN1 SLAMF1 SLAMF6 SLC10A1 SLC12A3 SLC12A6 SLC13A5 SLC15A2 SLC15A4 SLC16A7 SLC17A9 SLC19A1 SLC25A10 SLC25A21 SLC25A42 SLC25A45 SLC26A7 SLC2A3 SLC2A5 SLC35D1 SLC35G2 SLC36A3 SLC38A1 SLC38A11 SLC39A14 SLC39A6 SLC39A7 SLC44A1 SLC46A3 SLC4A8 SLC5A10 SLC5A5 SLC5A6 SLC6A16 SLC7A6 SLC7A6OS SLC8B1 SLC9B1 SMAD1 SMAD9 SMAP2 SMARCA4 SMARCAD1 SMC4 SMCHD1 SMIM14 SMOX SMUG1 SNAI3 SNAPC4 SNRK SNRPE SNRPN SNX11 SNX2 SNX20 SNX22 SNX25 SNX29 SORCS1 SORD SORL1 SOWAHD SOX13 SOX15 SOX2 SOX30 SOX4 SP110 SP140 SP140L SPAG5 SPATA12 SPATA31H1 SPATA33 SPATS2 SPC24 SPC25 SPDYE16 SPG11 SPIN1 SPINT1 SPINT2 SPIRE1 SPNS3 SPR SPRY4 SRD5A1 SRGAP1 SRGAP3 SRPK1 SRRM5 SSBP3 SSH2 SSTR2 SSX2IP ST3GAL1 ST3GAL5 ST6GAL1 ST6GALNAC2 ST6GALNAC4 ST6GALNAC6 ST8SIA4 STAB2 STAG1 STAMBPL1 STAP1 STAP2 STAT5A STAT5B STC1 STC2 STEAP1B STEAP3 STIL STIM1 STK10 STK17B STK26 STK3 STK4 STMN1 STRA6 STRADA STRAP STRBP STRN4 STX6 STX7 STYX SUCLG2 SULF1 SULT1B1 SUN2 SUPT4H1 SUSD2 SUSD3 SWSAP1 SYCP2 SYNE1 SYNE3 SYNGR1 SYNM SYT15 TACR1 TAFAZZIN TAGAP TAGLN2 TANC1 TAOK3 TAPT1 TARS3 TAS2R41 TAS2R60 TBC1D1 TBC1D10C TBC1D16 TBC1D22A TBC1D24 TBC1D9 TBCC TCAF2 TCEAL9 TCEANC TCF4 TCF7 TCF7L2 TCIRG1 TCL1A TCL1B TDRD9 TEAD1 TEAD2 TEAD4 TEC TEDC2 TENM1 TENM3 TENT5A TEP1 TESK1 TESPA1 TFAP2A TFAP4 TFEB TFF3 TFG TFR2 TGFB2 TGFBR2 THAP10 THBS1 THBS2 THEMIS THEMIS2 THOP1 TICRR TIMELESS TIMM8A TIMMDC1 TINF2 TIPE2 TJP2 TK1 TLCD3A TLE1 TLN2 TLR10 TLR6 TM7SF3 TMA7B TMC6 TMC8 TMED2 TMED5 TMED8 TMEM131L TMEM132A TMEM132C TMEM132E TMEM14A TMEM154 TMEM156 TMEM161A TMEM184B TMEM201 TMEM220 TMEM229B TMEM237 TMEM243 TMEM273 TMEM33 TMEM51 TMEM63A TMEM63B TMEM65 TMEM68 TMEM71 TMEM97 TMPRSS9 TMSB4X TMTC3 TNF TNFAIP1 TNFAIP8 TNFRSF10B TNFRSF10D TNFRSF13B TNFRSF13C TNFSF11 TNFSF8 TNK2 TNPO2 TNRC6B TOM1L1 TOMM34 TOMM40 TONSL TOP2A TOR4A TOX TP53 TP73 TPD52L2 TPK1 TPX2 TRABD2A TRAF3IP3 TRAF4 TRAF5 TRAF7 TRANK1 TRAP1 TRAT1 TREH TREML2 TRIM28 TRIM47 TRIP13 TRIP6 TRIQK TRMO TRMT1L TRMT2B TROAP TRPC5 TRPC6 TRPV2 TSBP1 TSC22D3 TSFM TSKU TSPAN15 TSPAN17 TSPAN32 TSPAN33 TSPAN9 TSPYL2 TSPYL6 TSTD1 TTC13 TTC14 TTC23 TTC24 TTC39B TTC7A TTC9 TTK TTLL4 TTN TTYH3 TUBA1C TUBA4A TUBB TUBG1 TUFT1 TUT4 TUT7 TVP23B TWF1 TWF2 TWIST2 TXK TYMS UBALD1 UBASH3A UBE2C UBE2E3 UBE2T UBE2Z UBFD1 UBQLN4 UBR1 UCK2 UGCG UGDH UGGT2 UHRF2 ULBP2 UMAD1 UMPS UNC13D UNC5B UNC93B1 UPK3B USF3 USH2A USP15 USP20 USP22 USP24 USP3 USP31 USP40 USP6NL UST UTRN VANGL1 VANGL2 VASP VAV1 VCAN VCL VCPIP1 VDR VEGFA VILL VNN2 VOPP1 VPREB3 VPS13B VPS13C VPS13D WAS WASF1 WASHC2C WASHC4 WDFY4 WDR17 WDR62 WDR7 WDR90 WHRN WIPF1 WIZ WNK2 WNT16 WNT8B WRN WSB1 WWC2 WWOX XG XIRP1 XPNPEP3 XPO5 XPOT XRCC2 XXYLT1 XYLB YAP1 YBX3 YES1 YPEL2 YPEL3 YWHAE YWHAH YWHAQ ZAP70 ZBED2 ZBED6 ZBED8 ZBTB14 ZBTB16 ZBTB37 ZBTB44 ZBTB8A ZC3H12C ZC3H12D ZC3H7B ZC4H2 ZCCHC14 ZCCHC18 ZCCHC7 ZDHHC14 ZDHHC15 ZDHHC2 ZDHHC21 ZFAT ZFHX3 ZFHX4 ZFP64 ZFP82 ZFYVE9 ZGRF1 ZIC2 ZMAT1 ZMYM6 ZNF101 ZNF107 ZNF112 ZNF135 ZNF136 ZNF14 ZNF154 ZNF205 ZNF208 ZNF219 ZNF221 ZNF257 ZNF260 ZNF274 ZNF282 ZNF286A ZNF3 ZNF300 ZNF318 ZNF324B ZNF347 ZNF358 ZNF385C ZNF385D ZNF395 ZNF415 ZNF418 ZNF425 ZNF436 ZNF439 ZNF441 ZNF462 ZNF471 ZNF503 ZNF506 ZNF518B ZNF519 ZNF540 ZNF543 ZNF549 ZNF578 ZNF579 ZNF584 ZNF585B ZNF598 ZNF610 ZNF618 ZNF628 ZNF629 ZNF664 ZNF665 ZNF667 ZNF671 ZNF677 ZNF697 ZNF699 ZNF700 ZNF701 ZNF713 ZNF724 ZNF737 ZNF74 ZNF75D ZNF763 ZNF774 ZNF791 ZNF792 ZNF799 ZNF80 ZNF800 ZNF813 ZNF83 ZNF831 ZNF835 ZNF836 ZNF844 ZNF860 ZNF880 ZNRF3 ZRSR2 ZXDA ZZEF1
